Paper: PMC8861527
Source: Rummagene, which extracts columns of genes from supplementary tables. Genes are given as human symbols even where the study used another organism, and not in the table's order.

Column: Table5.xlsx-Sheet1-Supplementary_Table_S5_Spearman_correlation_test_of_genes
Caption: Click here for additional data file
Genes (225): ABCC1 ACO1 ACSF2 ACSL3 ACSL4 ACVR1B AGPAT3 AIFM2 AKR1C1 AKR1C2 AKR1C3 ALB ALOX12 ALOX12B ALOX15 ALOX15B ALOX5 ALOXE3 ANGPTL7 ANO6 ARRDC3 ASNS ATF3 ATF4 ATG16L1 ATG3 ATG4D ATG5 ATG7 ATM ATP6V1G2 AURKA BACH1 BAP1 BECN1 BID BMAL1 BNIP3 BRD4 CA9 CAPG CAV1 CBS CD44 CDKN1A CDKN2A CDO1 CEBPG CHAC1 CHMP5 CHMP6 CISD1 CISD2 CS CXCL2 CYBB DDIT3 DDIT4 DNAJB6 DPP4 DRD4 DRD5 DUOX1 DUOX2 DUSP1 EGFR EGLN2 EIF2AK4 EIF2S1 ELAVL1 ENPP2 EPAS1 FADS2 FANCD2 FBXW7 FH FLT3 FTH1 FTL FTMT G6PD GABARAPL1 GABARAPL2 GABPB1 GCH1 GCLC GDF15 GLS2 GOT1 GPT2 GPX2 GPX4 HAMP HBA1 HELLS HERPUD1 HIC1 HIF1A HMGB1 HMOX1 HNF4A HRAS HSD17B11 HSF1 HSPA5 HSPB1 IDH1 IFNG IL33 IL6 IREB2 ISCU JDP2 JUN KEAP1 KLHL24 KRAS LAMP2 LONP1 LPCAT3 LPIN1 MAFG MAP1LC3A MAP3K5 MAPK1 MAPK14 MAPK3 MAPK8 MAPK9 MIOX MT1G MT3 MTDH MUC1 MYB NCF2 NCOA4 NF2 NFE2L2 NFS1 NGB NNMT NOS2 NOX1 NOX3 NOX4 NOX5 NQO1 NRAS OTUB1 OXSR1 PANX1 PCK2 PEBP1 PGD PHKG2 PIK3CA PLIN2 PML PRDX1 PRDX6 PRKAA1 PRKAA2 PROM2 PSAT1 PTGS2 RB1 RELA RGS4 RIPK1 RPL8 RRM2 SAT1 SCD SCP2 SESN2 SETD1B SIRT1 SLC1A4 SLC1A5 SLC2A1 SLC2A12 SLC2A14 SLC2A3 SLC2A6 SLC2A8 SLC38A1 SLC3A2 SLC40A1 SLC7A11 SLC7A5 SNX4 SOCS1 SP1 SQSTM1 SRC SRXN1 STAT3 STEAP3 STMN1 TF TFAP2C TFR2 TFRC TGFBR1 TLR4 TMBIM4 TNFAIP3 TP53 TP63 TRIB3 TSC22D3 TUBE1 TXNIP TXNRD1 UBC ULK1 VDAC2 VEGFA VLDLR WIPI1 WIPI2 XBP1 ZEB1 ZFP36

Column: Table5.xlsx-Sheet1-Unnamed_1
Caption: Click here for additional data file
Genes (228): ACO1 ACSF2 ACSL3 ACSL4 ACVR1B AGPAT3 AIFM2 AKR1C1 AKR1C2 AKR1C3 ALB ALOX12 ALOX12B ALOX15 ALOX15B ALOX5 ALOXE3 ANGPTL7 ANO6 ARRDC3 ASNS ATF3 ATF4 ATG16L1 ATG3 ATG4D ATG5 ATG7 ATM ATP6V1G2 AURKA BACH1 BAP1 BECN1 BID BMAL1 BNIP3 BRD4 CA9 CAPG CAV1 CBS CD44 CDKN1A CDKN2A CDO1 CEBPG CHAC1 CHMP5 CHMP6 CISD1 CISD2 CS CXCL2 CYBB DDIT3 DDIT4 DNAJB6 DPP4 DRD4 DRD5 DUOX1 DUOX2 DUSP1 EGFR EGLN2 EIF2AK4 EIF2S1 ELAVL1 ENPP2 EPAS1 FADS2 FANCD2 FBXW7 FH FLT3 FTH1 FTL FTMT G6PD GABARAPL1 GABARAPL2 GABPB1 GCH1 GCLC GDF15 GLS2 GOT1 GPT2 GPX2 GPX4 HAMP HBA1 HELLS HERPUD1 HIC1 HIF1A HMGB1 HMOX1 HNF4A HRAS HSD17B11 HSF1 HSPA5 HSPB1 IDH1 IFNG IL33 IL6 IREB2 ISCU JDP2 JUN KEAP1 KLHL24 KRAS LAMP2 LONP1 LPCAT3 LPIN1 MAFG MAP1LC3A MAP3K5 MAPK1 MAPK14 MAPK3 MAPK8 MAPK9 MIOX MT1G MT3 MTDH MUC1 MYB NCF2 NCOA4 NF2 NFE2L2 NFS1 NGB NNMT NOS2 NOX1 NOX3 NOX4 NOX5 NQO1 NRAS OTUB1 OXSR1 PANX1 PCK2 PEBP1 PGD PHKG2 PIK3CA PLIN2 PML PRDX1 PRDX6 PRKAA1 PRKAA2 PROM2 PSAT1 PTGS2 RB1 RELA RGS4 RIPK1 RPL8 RRM2 SAT1 SCD SCP2 SESN2 SETD1B SIRT1 SLC1A4 SLC1A5 SLC2A1 SLC2A12 SLC2A14 SLC2A3 SLC2A6 SLC2A8 SLC38A1 SLC3A2 SLC40A1 SLC7A11 SLC7A5 SNX4 SOCS1 SP1 SQSTM1 SRC SRXN1 STAT3 STEAP3 STMN1 TF TFAP2C TFR2 TFRC TGFBR1 TLR4 TMBIM4 TNFAIP3 TP53 TP63 TRIB3 TSC22D3 TUBE1 TXNIP TXNRD1 UBC ULK1 ULK2 VDAC2 VEGFA VLDLR WIPI1 WIPI2 XBP1 YWHAE YY1AP1 ZEB1 ZFP36 ZNF419

Column: DataSheet1.docx-1-Supplementary_Table_S2_Primer_sequences_for_qRT-PCR
Caption: Click here for additional data file
Genes (7): ATF3 CXCL2 DDIT3 GAPDH GDF15 SLC2A3 ZFP36

Column: DataSheet1.docx-2-FRG
Caption: Click here for additional data file
Genes (118): ABCC1 ACO1 ACSF2 ACSL4 ACVR1B AKR1C1 AKR1C2 AKR1C3 ALOX12 ALOX12B ALOX15 ALOX15B ALOX5 ALOXE3 ANO6 ATF3 ATG16L1 ATG3 ATG4D ATG5 ATG7 ATM BACH1 BAP1 BECN1 BID CDKN2A CDO1 CHAC1 CISD1 CS CYBB DNAJB6 DPP4 DUOX1 DUOX2 EGFR EGLN2 ELAVL1 EPAS1 FANCD2 FBXW7 FLT3 FTH1 G6PD GABARAPL1 GABARAPL2 GCLC GLS2 GOT1 GPX4 HIF1A HMGB1 HMOX1 HRAS HSF1 HSPB1 IDH1 IFNG IREB2 KEAP1 KRAS LONP1 LPCAT3 LPIN1 MAP1LC3A MAPK1 MAPK14 MAPK3 MAPK8 MAPK9 MIOX MT1G MTDH MUC1 MYB NCOA4 NFE2L2 NOX1 NOX3 NOX4 NOX5 NQO1 NRAS PANX1 PEBP1 PGD PHKG2 PIK3CA PRKAA1 PRKAA2 RB1 RPL8 SAT1 SCP2 SIRT1 SLC1A5 SLC38A1 SLC3A2 SLC40A1 SLC7A11 SNX4 SOCS1 SQSTM1 TF TFR2 TFRC TGFBR1 TLR4 TNFAIP3 TP53 ULK1 ULK2 VDAC2 WIPI1 WIPI2 YY1AP1 ZEB1

Column: DataSheet1.docx-2-FRG_1
Caption: Click here for additional data file
Genes (111): ACSL3 AGPAT3 AIFM2 ALB ANGPTL7 ARRDC3 ASNS ATF4 ATP6V1G2 AURKA BMAL1 BNIP3 BRD4 CA9 CAPG CAV1 CBS CD44 CDKN1A CEBPG CHMP5 CHMP6 CISD2 CXCL2 DDIT3 DDIT4 DRD4 DRD5 DUSP1 EIF2AK4 EIF2S1 ENPP2 FADS2 FH FTL FTMT GABPB1 GCH1 GDF15 GPT2 GPX2 HAMP HBA1 HELLS HERPUD1 HIC1 HNF4A HSD17B11 HSPA5 IL33 IL6 ISCU JDP2 JUN KLHL24 LAMP2 MAFG MAP3K5 MT3 NCF2 NF2 NFS1 NGB NNMT NOS2 OTUB1 OXSR1 PCK2 PLIN2 PML PRDX1 PRDX6 PROM2 PSAT1 PTGS2 RELA RGS4 RIPK1 RRM2 SCD SESN2 SETD1B SLC1A4 SLC2A1 SLC2A12 SLC2A14 SLC2A3 SLC2A6 SLC2A8 SLC7A5 SP1 SRC SRXN1 STAT3 STEAP3 STMN1 TFAP2C TMBIM4 TP63 TRIB3 TSC22D3 TUBE1 TXNIP TXNRD1 UBC VEGFA VLDLR XBP1 YWHAE ZFP36 ZNF419

Column: DataSheet1.docx-3-DFRG
Caption: Click here for additional data file
Genes (8): ATF3 CXCL2 DDIT3 DUSP1 GDF15 JUN SLC2A3 ZFP36

Column: Table6.xlsx-Sheet1-Supplementary_Table_S6_Co-expression_analysis_of_clusters_with_inflammasome_and_immune
Caption: Click here for additional data file
Genes (20): ALOX15 ALOX15B ATG16L1 ATG3 BECN1 CDKN2A CEBPG CS DUOX1 EIF2S1 GLS2 MAPK14 MAPK9 NF2 NGB NOX1 OXSR1 PML PRKAA1 SLC1A5

Column: Table6.xlsx-Sheet1-Unnamed_2
Caption: Click here for additional data file
Genes (1833): AAAS ABCE1 ABI1 ABI2 ABL1 ACLY ACP3 ACTB ACTG1 ACTN2 ACTR10 ACTR1A ACTR1B ACTR2 ACTR3 ADA2 ADAM10 ADAM17 ADAM8 ADAR ADCY1 ADCY2 ADCY3 ADCY4 ADCY5 ADCY6 ADCY7 ADCY8 ADCY9 AGA AGER AGL AGPAT2 AHCYL1 AIM2 AKAP9 AKT1 AKT1S1 AKT2 AKT3 ALAD ALDH3B1 ALDOA ALDOC ALOX15 ALOX5 AMPD3 ANAPC1 ANAPC10 ANAPC11 ANAPC13 ANAPC2 ANAPC4 ANAPC5 ANAPC7 ANGPT1 ANO6 ANPEP ANXA1 ANXA2 AP1B1 AP1G1 AP1M1 AP1M2 AP1S1 AP1S2 AP1S3 AP2A1 AP2A2 AP2B1 AP2M1 AP2S1 APAF1 APBB1IP APEH APP APRT ARAF ARF1 ARHGAP45 ARHGAP9 ARIH1 ARIH2 ARL8A ARMC8 ARPC1A ARPC1B ARPC2 ARPC3 ARPC4 ARPC5 ARRB1 ARRB2 ARSA ARSB ART1 ARTN ASAH1 ASB1 ASB11 ASB12 ASB13 ASB14 ASB16 ASB17 ASB18 ASB2 ASB3 ASB4 ASB5 ASB6 ASB7 ASB8 ASB9 ATAD3B ATF1 ATF2 ATG12 ATG5 ATG7 ATOX1 ATP11A ATP11B ATP6AP2 ATP6V0A1 ATP6V0A2 ATP6V0A4 ATP6V0B ATP6V0C ATP6V0D1 ATP6V0D2 ATP6V0E1 ATP6V0E2 ATP6V1A ATP6V1B1 ATP6V1B2 ATP6V1C1 ATP6V1C2 ATP6V1D ATP6V1E1 ATP6V1E2 ATP6V1F ATP6V1G1 ATP6V1G2 ATP6V1G3 ATP6V1H ATP7A ATP8A1 ATP8B4 AZU1 B2M B4GALT1 BAD BAIAP2 BATF BCAP31 BCL10 BCL2 BCL2L1 BCL6 BIRC2 BIRC3 BIRC5 BLK BLMH BLNK BRAF BRAP BRI3 BRWD1 BST1 BTBD1 BTBD6 BTC BTK BTLA BTN1A1 BTN2A1 BTN2A2 BTN3A1 BTN3A2 BTN3A3 BTNL2 BTNL8 BTNL9 BTRC C1QA C1QB C1QC C1R C1S C1orf35 C3 C3AR1 C5AR1 C6orf120 C7 CAB39 CALM1 CALM2 CALR CAMK2A CAMK2B CAMK2D CAMK2G CAMK4 CAND1 CANT1 CANX CAP1 CAPN1 CAPZA1 CAPZA2 CARD11 CARD9 CASP1 CASP10 CASP2 CASP3 CASP4 CASP8 CASP9 CAT CBL CBLB CCL11 CCL17 CCL19 CCL2 CCL20 CCL22 CCL3 CCL3L1 CCL4 CCL5 CCND1 CCNF CCR1 CCR2 CCR5 CCR6 CCT2 CCT8 CD14 CD160 CD177 CD180 CD19 CD1A CD1B CD1C CD1D CD200 CD200R1 CD207 CD209 CD22 CD226 CD247 CD27 CD274 CD28 CD300A CD300C CD300E CD300LB CD300LD CD300LF CD300LG CD33 CD34 CD36 CD3D CD3E CD3G CD4 CD40 CD40LG CD44 CD46 CD47 CD53 CD55 CD58 CD59 CD63 CD68 CD70 CD74 CD79A CD79B CD80 CD81 CD86 CD8A CD8B CD93 CD96 CD99 CDA CDC16 CDC20 CDC23 CDC26 CDC27 CDC34 CDC42 CDC50A CDH1 CDKN1A CDKN1B CEACAM1 CEACAM3 CEACAM6 CEBPD CENPE CEP290 CFD CFL1 CHGA CHIT1 CHUK CIITA CISH CKAP4 CLCF1 CLEC10A CLEC12A CLEC2B CLEC2D CLEC4A CLEC4C CLEC4D CLEC4E CLEC5A CLEC6A CLEC7A CLTA CLTC CLU CMTM6 CNKSR1 CNKSR2 CNN2 CNPY3 CNTF CNTFR COL17A1 COL1A2 COL2A1 COL3A1 COLEC11 COLEC12 COMMD3 COMMD9 COPB1 COTL1 CPNE1 CPNE3 CPPED1 CR1 CR2 CRCP CREB1 CREBBP CREG1 CRISP3 CRISPLD2 CRK CRKL CRLF1 CRTAM CSF1 CSF1R CSF2 CSF2RA CSF2RB CSF3 CSF3R CSK CSNK2B CST3 CSTB CTF1 CTLA4 CTNNB1 CTSA CTSB CTSC CTSD CTSE CTSF CTSG CTSH CTSK CTSO CTSS CUL1 CUL2 CUL3 CUL5 CUL7 CXADR CXCL1 CXCL10 CXCL2 CXCR1 CYB5R3 CYBA CYBB CYFIP1 CYFIP2 CYLD DAB2IP DAPP1 DBNL DCAF1 DCTN1 DCTN2 DCTN3 DCTN4 DCTN5 DCTN6 DDOST DDX3X DDX41 DEFA1 DEFA4 DEFA5 DEFA6 DEFB1 DEFB124 DEFB126 DEFB132 DEFB134 DEGS1 DERA DET1 DGAT1 DHX36 DHX58 DHX9 DIAPH1 DLG4 DNAJC13 DNAJC3 DNAJC5 DNASE1L1 DNM1 DNM2 DNM3 DOCK1 DOCK2 DOK3 DPP7 DSC1 DSG1 DSN1 DSP DTX3L DTX4 DUSP1 DUSP10 DUSP16 DUSP2 DUSP3 DUSP4 DUSP5 DUSP6 DUSP7 DUSP8 DUSP9 DYNC1H1 DYNC1I1 DYNC1I2 DYNC1LI1 DYNC1LI2 DYNLL1 DYNLL2 DYNLT1 DZIP3 EBI3 ECSIT EDA EDA2R EDAR EDARADD EEA1 EEF1A1 EEF2 EGF EGFR EGR1 EIF2AK2 EIF4A1 EIF4A2 EIF4A3 EIF4E EIF4E2 EIF4E3 EIF4G1 EIF4G2 EIF4G3 ELANE ELK1 ELMO1 ELMO2 ELOB ELOC ENAH ENPP4 EP300 EPX ERAP1 ERAP2 ERBB2 ERBB3 ERBB4 EREG ERP44 EVL F13A1 FABP5 FADD FAF2 FASLG FBXL12 FBXL13 FBXL14 FBXL15 FBXL18 FBXL19 FBXL20 FBXL22 FBXL3 FBXL4 FBXL5 FBXL7 FBXL8 FBXO10 FBXO11 FBXO17 FBXO2 FBXO21 FBXO22 FBXO27 FBXO30 FBXO31 FBXO32 FBXO4 FBXO40 FBXO41 FBXO7 FBXO9 FBXW10 FBXW11 FBXW12 FBXW2 FBXW4 FBXW5 FBXW7 FBXW8 FBXW9 FCAR FCER1A FCER1G FCER2 FCGR1A FCGR2A FCGR2B FCGR3A FCGR3B FCN1 FGF1 FGF10 FGF17 FGF18 FGF19 FGF2 FGF20 FGF22 FGF23 FGF5 FGF7 FGF8 FGF9 FGFR1 FGFR2 FGFR3 FGFR4 FGL2 FGR FLG2 FLNB FLT3 FLT3LG FN1 FOLR3 FOS FOXO1 FOXO3 FOXO4 FPR1 FPR2 FRK FRMPD3 FRS2 FRS3 FSCN1 FTH1 FTL FUCA1 FUCA2 FYB1 FYN FZR1 GAB1 GAB2 GALNS GAN GATA3 GBP1 GBP2 GBP3 GBP4 GBP5 GBP6 GCA GDI2 GDNF GFRA1 GFRA2 GFRA3 GGH GH1 GH2 GHDC GLA GLB1 GLIPR1 GLMN GM2A GMFG GNLY GNS GOLGA7 GPI GPR84 GRAP2 GRB2 GRIN1 GRIN2A GRIN2B GRIN2D GRK2 GRN GSDMD GSK3A GSK3B GSN GSTP1 GUSB GYG1 GZMM H3C11 H3C12 H3C14 H3C2 H3C3 H3C4 H3C6 H3C7 HACE1 HAVCR2 HBEGF HCK HCST HEBP2 HECTD1 HECTD2 HECTD3 HECW2 HERC1 HERC2 HERC3 HERC4 HERC5 HERC6 HEXB HGF HGSNAT HIF1A HK3 HLA-A HLA-B HLA-C HLA-DMA HLA-DMB HLA-DOA HLA-DOB HLA-DPA1 HLA-DPB1 HLA-DQA1 HLA-DQA2 HLA-DQB2 HLA-DRA HLA-DRB1 HLA-DRB5 HLA-F HLA-G HMGB1 HMOX1 HMOX2 HPSE HRAS HRNR HSP90AA1 HSP90AB1 HSP90B1 HSPA1A HSPA1B HSPA5 HSPA6 HSPA8 HTN1 HTN3 HUWE1 HVCN1 ICAM1 ICAM2 ICAM3 ICAM5 ICOS ICOSLG IDH1 IER3 IFI16 IFI30 IFI35 IFI6 IFIH1 IFIT1 IFIT2 IFIT3 IFITM1 IFITM2 IFITM3 IFNA1 IFNA21 IFNA5 IFNAR1 IFNAR2 IFNB1 IFNG IFNGR1 IFNGR2 IGF2R IKBKB IKBKE IKBKG IL10 IL10RA IL10RB IL11 IL11RA IL12A IL12B IL12RB1 IL12RB2 IL13 IL13RA1 IL13RA2 IL15 IL15RA IL16 IL17C IL17F IL17RA IL17RB IL17RC IL17RD IL17RE IL18 IL18BP IL18R1 IL18RAP IL19 IL1A IL1B IL1R1 IL1R2 IL1RN IL2 IL20 IL20RA IL20RB IL22 IL22RA1 IL22RA2 IL23R IL24 IL2RA IL2RB IL2RG IL3 IL31RA IL32 IL33 IL33R IL34 IL36R IL3RA IL4 IL4R IL5RA IL6R IL6ST IL7 IL7R IL9R ILF2 IMPDH1 IMPDH2 INPP5D INPPL1 INSR IP6K2 IQGAP1 IQGAP2 IRAG2 IRAK1 IRAK2 IRAK3 IRAK4 IRF1 IRF2 IRF3 IRF4 IRF5 IRF6 IRF7 IRF8 IRF9 IRS1 IRS2 ISG15 ISG20 ITCH ITGA2B ITGA4 ITGAL ITGAM ITGAV ITGAX ITGB1 ITGB2 ITGB3 ITGB5 ITGB7 ITK ITLN1 ITPR1 ITPR2 ITPR3 JAK1 JAK2 JAK3 JAML JUN JUNB JUP KBTBD6 KBTBD7 KBTBD8 KCMF1 KCNAB2 KCTD6 KCTD7 KEAP1 KIF11 KIF15 KIF18A KIF20A KIF22 KIF23 KIF26A KIF2A KIF2C KIF3A KIF3B KIF3C KIF4A KIF4B KIF5A KIF5B KIFAP3 KIR2DL4 KIR3DL2 KIRREL1 KIT KITLG KL KLC1 KLC2 KLC3 KLC4 KLHL11 KLHL13 KLHL2 KLHL20 KLHL21 KLHL22 KLHL25 KLHL3 KLHL5 KLHL9 KLRB1 KLRC1 KLRC2 KLRD1 KLRF1 KLRG1 KLRK1 KPNA1 KPNA2 KPNA3 KPNA4 KPNA5 KPNA7 KPNB1 KRAS KSR1 KSR2 LAG3 LAIR1 LAIR2 LAMA5 LAMP1 LAMP2 LAT LAT2 LCK LCN2 LCP2 LGALS3 LGALS9 LGMN LIF LIFR LILRA1 LILRA2 LILRA4 LILRA5 LILRB2 LILRB3 LILRB4 LILRB5 LIMK1 LMO7 LNPEP LNX1 LONRF1 LPCAT1 LRRC41 LRRC7 LRRFIP1 LRSAM1 LTA LTA4H LTB LTBR LTF LY86 LY96 LYN LYZ MAGT1 MALT1 MAN2B1 MANBA MAOA MAP2K1 MAP2K2 MAP2K3 MAP2K4 MAP2K6 MAP2K7 MAP3K1 MAP3K11 MAP3K14 MAP3K3 MAP3K7 MAP3K8 MAPK1 MAPK10 MAPK11 MAPK12 MAPK13 MAPK14 MAPK3 MAPK7 MAPK8 MAPK9 MAPKAP1 MAPKAPK2 MAPKAPK3 MARK3 MASP1 MCL1 MDM2 MEF2A MEF2C MEFV MET MEX3C MGAM MGRN1 MGST1 MIB2 MICB MID1 MIF MKRN1 MLEC MLST8 MME MMP1 MMP2 MMP25 MMP3 MMP8 MMP9 MNDA MOSPD2 MOV10 MPO MRC1 MRC2 MRE11 MS4A2 MT2A MUC1 MUC12 MUC13 MUC15 MUC17 MUC20 MUC21 MUC3A MUC5AC MUC5B MUC6 MVP MX1 MX2 MYC MYD88 MYH2 MYH9 MYLIP MYO10 MYO1C MYO5A MYO9B NBEAL2 NCAM1 NCF1 NCF2 NCF4 NCK1 NCKAP1 NCKAP1L NCKIPSD NCR2 NCR3 NCSTN NDN NDUFC2 NECTIN2 NEDD4 NEDD4L NEFL NEU1 NF1 NFAM1 NFASC NFATC1 NFATC2 NFATC3 NFKB1 NFKB2 NFKBIA NFKBIB NFKBIE NHLRC3 NIT2 NKIRAS1 NKIRAS2 NLRC3 NLRC4 NLRC5 NLRP1 NLRP3 NLRP4 NLRX1 NME2 NOD1 NOD2 NOS1 NOS2 NOS3 NPC2 NPDC1 NPEPPS NR4A1 NRAS NRG1 NRG2 NRG3 NRG4 NRTN NUP107 NUP133 NUP153 NUP155 NUP160 NUP188 NUP205 NUP210 NUP214 NUP35 NUP37 NUP42 NUP43 NUP50 NUP54 NUP62 NUP85 NUP88 NUP93 NUP98 OAS2 OAS3 OASL OLFM4 OLR1 OPRD1 OPRM1 ORAI2 ORMDL3 OSBPL1A OSCAR OSM OSMR OSTF1 OTUD5 P2RX1 P2RX7 PA2G4 PADI2 PAFAH1B2 PAG1 PAK1 PAK2 PAK3 PAQR3 PCBP2 PDAP1 PDCD1 PDCD1LG2 PDE1A PDE1B PDE1C PDGFA PDGFB PDGFRA PDGFRB PDIA3 PDPK1 PDXK PDZD11 PEA15 PEBP1 PELI1 PELI2 PELI3 PFKL PGAM1 PGLYRP3 PGLYRP4 PGM1 PGM2 PGRMC1 PHB1 PHLPP1 PHLPP2 PI3 PIAS1 PIGR PIK3AP1 PIK3C3 PIK3CA PIK3CB PIK3CD PIK3R1 PIK3R2 PIK3R3 PIK3R4 PILRA PILRB PIM1 PIN1 PIP4K2A PIP4K2B PIP4K2C PIP5K1A PIP5K1B PIP5K1C PJA1 PJA2 PKP1 PLA2G2A PLA2G6 PLAC8 PLAU PLAUR PLCG1 PLCG2 PLD1 PLD2 PLD3 PLD4 PLEKHO2 PLPP4 PLPP5 PML POLR1C POLR1D POLR2E POLR2F POLR2H POLR2K POLR2L POLR3A POLR3B POLR3C POLR3D POLR3E POLR3F POLR3G POLR3GL POLR3H POLR3K POM121 POMC POU2F1 PPIA PPIE PPL PPM1B PPP2CA PPP2CB PPP2R1A PPP2R1B PPP2R5A PPP2R5B PPP2R5C PPP2R5D PPP2R5E PPP3CA PPP3CB PPP3R1 PPP5C PRCP PRDX4 PRDX6 PRG2 PRKACA PRKACB PRKAR1A PRKAR1B PRKAR2A PRKAR2B PRKCA PRKCB PRKCD PRKCG PRKCQ PRKCSH PRKDC PRKG1 PRKN PRL PRLR PRR5 PRSS2 PRSS3 PRTN3 PSAP PSEN1 PSMA1 PSMA2 PSMA3 PSMA4 PSMA5 PSMA6 PSMA7 PSMA8 PSMB1 PSMB10 PSMB2 PSMB3 PSMB4 PSMB5 PSMB6 PSMB7 PSMB8 PSMB9 PSMC1 PSMC2 PSMC3 PSMC4 PSMC5 PSMC6 PSMD1 PSMD10 PSMD11 PSMD12 PSMD13 PSMD14 PSMD2 PSMD3 PSMD4 PSMD5 PSMD6 PSMD7 PSMD8 PSMD9 PSME1 PSME2 PSME3 PSME4 PSMF1 PSTPIP1 PTAFR PTEN PTGES2 PTGS2 PTK2 PTK2B PTPN1 PTPN11 PTPN2 PTPN22 PTPN4 PTPN6 PTPRA PTPRB PTPRJ PTPRN2 PTX3 PVR PYCARD PYGB PYGL QPCT QSOX1 RAB10 RAB14 RAB18 RAB24 RAB27A RAB31 RAB37 RAB3A RAB3D RAB4B RAB5B RAB5C RAB6A RAB7A RAB9B RAC1 RACGAP1 RAE1 RAET1E RAF1 RAG1 RANBP2 RANBP9 RAP1A RAP1B RAP1GAP RAP2B RAP2C RAPGEF1 RAPGEF2 RAPGEF3 RAPGEF4 RASA1 RASA2 RASA3 RASA4 RASAL1 RASAL2 RASAL3 RASGEF1A RASGRF1 RASGRF2 RASGRP1 RASGRP3 RASGRP4 RBBP6 RBCK1 RBX1 RCHY1 REG3A REG3G REL RELA RELB RET RETN RHOA RHOF RHOG RHOU RICTOR RIGI RILP RIPK1 RIPK2 RIPK3 RNASE2 RNASE3 RNASE6 RNASE7 RNASEL RNASET2 RNF111 RNF114 RNF115 RNF123 RNF125 RNF126 RNF130 RNF135 RNF138 RNF14 RNF144B RNF182 RNF19A RNF19B RNF213 RNF216 RNF217 RNF220 RNF25 RNF34 RNF4 RNF41 RNF6 RNF7 ROCK1 RORA RORC RPS27A RPS6KA1 RPS6KA2 RPS6KA3 RPS6KA5 RPS6KB2 RSAD2 S100A1 S100A11 S100A7 S100A8 S100A9 S100B S100P S1PR1 SAMHD1 SAR1B SARM1 SCAMP1 SDCBP SEC13 SEC22B SEC23A SEC24A SEC24B SEC24C SEC24D SEC31A SEC61A1 SEC61A2 SEC61B SEC61G SEH1L SELL SEMG1 SERPINB1 SERPINB3 SERPINB6 SERPING1 SFTPA1 SFTPA2 SH2B1 SH2D1A SH2D1B SH3GL2 SH3KBP1 SH3RF1 SHC1 SHC2 SHC3 SIAH1 SIAH2 SIGIRR SIGLEC1 SIGLEC10 SIGLEC11 SIGLEC12 SIGLEC14 SIGLEC15 SIGLEC5 SIGLEC6 SIGLEC7 SIGLEC8 SIGLEC9 SIPA1 SIRPA SIRPB1 SKP1 SKP2 SLAMF6 SLAMF7 SLC11A1 SLC15A4 SLC2A3 SLC2A5 SLC44A2 SLCO4C1 SLPI SMARCA4 SMURF1 SMURF2 SNAP23 SNAP25 SNAP29 SOCS1 SOCS2 SOCS3 SOCS5 SOS1 SOX2 SP100 SPRED1 SPRED2 SPRED3 SPSB1 SPSB2 SPSB4 SPTA1 SPTAN1 SPTB SPTBN1 SPTBN2 SPTBN4 SPTBN5 SQSTM1 SRC SRP14 STAT1 STAT3 STAT5A STAT5B STAT6 STBD1 STIM1 STING1 STK10 STK11IP STOM STUB1 STX1A STX3 STX4 SUGT1 SUMO1 SURF4 SVIP SYK SYNGAP1 SYNGR1 TANK TAP1 TAP2 TAPBP TAX1BP1 TBC1D10C TBK1 TCIRG1 TCN1 TEC TEK TGFB1 THEM4 THOP1 TICAM1 TICAM2 TIMP1 TIMP2 TIRAP TLN1 TLR1 TLR10 TLR2 TLR3 TLR4 TLR5 TLR6 TLR7 TLR8 TLR9 TMBIM1 TMC6 TMEM179B TMEM63A TMT1A TNFAIP3 TNFAIP6 TNFRSF11A TNFRSF11B TNFRSF12A TNFRSF13B TNFRSF13C TNFRSF14 TNFRSF17 TNFRSF18 TNFRSF1A TNFRSF1B TNFRSF25 TNFRSF4 TNFRSF8 TNFRSF9 TNFSF12 TNFSF13 TNFSF13B TNFSF14 TNFSF15 TNFSF18 TNFSF4 TNFSF8 TNFSF9 TNIP2 TNRC6B TNRC6C TOLLIP TOM1 TP53 TPP2 TPR TRAF2 TRAF3 TRAF6 TRAF7 TRAIP TRAPPC1 TRAT1 TREM1 TREM2 TREML1 TREML2 TREML4 TRIB3 TRIM10 TRIM11 TRIM14 TRIM17 TRIM2 TRIM21 TRIM22 TRIM25 TRIM26 TRIM29 TRIM3 TRIM31 TRIM32 TRIM34 TRIM35 TRIM36 TRIM37 TRIM38 TRIM39 TRIM4 TRIM41 TRIM45 TRIM46 TRIM5 TRIM50 TRIM56 TRIM6 TRIM62 TRIM63 TRIM68 TRIM69 TRIM71 TRIM8 TRIM9 TRIP12 TRPC1 TRPM2 TSC2 TSPAN14 TUBA1A TUBA1B TUBA1C TUBA3C TUBA3D TUBA3E TUBA4A TUBA8 TUBAL3 TUBB TUBB1 TUBB2A TUBB2B TUBB3 TUBB6 TUBB8 TWIST1 TXK TXLNA TXN TXNDC5 TXNIP TYK2 TYROBP UBA1 UBA3 UBA5 UBA52 UBA6 UBA7 UBAC1 UBB UBC UBE2A UBE2B UBE2C UBE2D1 UBE2D2 UBE2D3 UBE2D4 UBE2E1 UBE2E2 UBE2E3 UBE2F UBE2G1 UBE2G2 UBE2H UBE2J1 UBE2J2 UBE2K UBE2L3 UBE2L6 UBE2M UBE2N UBE2O UBE2Q1 UBE2Q2 UBE2R2 UBE2S UBE2U UBE2V1 UBE2V2 UBE2W UBE2Z UBE3A UBE3B UBE3C UBE4A UBOX5 UBR1 UBR2 UBR4 ULBP1 ULBP3 UNC13D UNC93B1 UNKL USP18 VAMP3 VAMP8 VAPA VASP VAT1 VAV1 VAV2 VAV3 VCAM1 VCL VCP VEGFA VHL VIM VPS35L VRK3 VWF WAS WASF1 WASF2 WASF3 WASL WIPF1 WIPF2 WIPF3 WSB1 WWP1 XAF1 XRCC5 XRCC6 YES1 YPEL5 YWHAB YWHAZ ZAP70 ZBP1 ZBTB16 ZEB1 ZNRF1 ZNRF2
